Paper: PMC12439262
Source: Rummagene, which extracts columns of genes from supplementary tables. Genes are given as human symbols even where the study used another organism, and not in the table's order.

Column: thnov15p8935s1.pdf-0-Homo_gene_or_promoter
Genes (7): HDAC3, HDAC1, IFNGR1, HDAC11, HDAC2, HDAC9, HDAC5
